Paper: PMC4395341
Source: Rummagene, which extracts columns of genes from supplementary tables. Genes are given as human symbols even where the study used another organism, and not in the table's order.

Column: pgen.1005111.s013.pdf-0-Unnamed_0
Caption: analysis revealed that STAT2 was the most substantially enriched transcription factor (16.30 fold; P<10–6; **S6 Table**)  ChIP-Seq enrichment results of input SNPs relative to the background SNPs based on all available human cell types and treatment conditions in the ENCODE data.(PDF)  Click here for additional data file
Genes (29): ATF3, BCL3, BRCA1, CCNT2, E2F4, EBF1, ELF1, ELK4, ETS1, HEY1, HMGN3, IRF1, IRF4, MEF2C, NFYB, NRF1, RFX5, RXRA, SP1, SP2, SRF, STAT1, STAT2, STAT3, SUZ12, TAF1, TCF12, TCF4, THAP1

Column: pgen.1005111.s013.pdf-1-CEBPB
Genes (31): BATF, CHD2, CTCF, E2F1, E2F6, EGR1, FOSL2, FOXA2, GATA1, GATA3, HNF4A, HNF4G, JUND, MAFF, MAX, MEF2A, MXI1, NFYA, POU2F2, REST, SETDB1, SIX5, SMARCB1, SMARCC1, TAF7, TBP, USF1, USF2, YY1, ZBTB7A, ZNF143

Column: pgen.1005111.s013.pdf-2-GATA2
Genes (6): FOXA1, MAFK, RAD21, SMC3, TAL1, ZNF263

Column: pgen.1005111.s014.pdf-0-Unnamed_0
Caption: in our reQTL loci were identified in the IFNα treated human K562 cell line (**S7 Table**)  reQTL loci variants that overlap with STAT2 ChIP-Seq annotation.LD (r2) is based on 1000 Genomes Phase 1 EUR population.(PDF)  Click here for additional data file
Genes (5): ARL5B, EXOSC9, INAFM1, OAS1, SLFN5

Column: pgen.1005111.s014.pdf-0-Unnamed_1
Genes (6): ARL5B, EXOSC9, ID1, INAFM1, OAS1, SLFN5

Column: pgen.1005111.s012.pdf-0-Unnamed_0; pgen.1005111.s012.pdf-0-Unnamed_1
Caption: compared the most significant reQTL for each gene based on imputed vs. genotyped data (**S5 Table**)  Comparison of most significant reQTL based on imputed and genotyped data.(PDF)  Click here for additional data file
Genes (18): AGTRAP, ANKDD1A, EXOSC9, FBN2, GSTM3, HOMER2, ID1, IL36RN, INAFM1, IRF5, KCNF1, MASTL, MYO1D, SLFN5, STOX1, TMEM176A, TMTC1, UBA7

Column: pgen.1005111.s012.pdf-1-SLC35F3; pgen.1005111.s012.pdf-1-ENSG00000183780
Genes (19): ADCY3, AMDHD1, ARL5B, CALM1, CCDC146, DNTTIP1, GJA3, INPP1, ITGA2, LIAT1, MFAP5, MSR1, OAS1, PDE1B, PODXL, RAB31, RUFY4, SPTLC2, ZSWIM7

Column: pgen.1005111.s009.pdf-0-Gene_Name
Caption: bronchial epithelial cells [S1 Table] and 73.3% overlap between PBMCs and nasal epithelial scrapings [**S2 Table**]  Overlap between RV-responsive genes in nasal epithelial scrapings (NESs) and in PBMCs.Among the genes that were targeted in both studies, 73.3% (22 out of 30) with ≥2-fold increase in response to RV infection in NESs also showed ≥2-fold increase in response to RV infection in PBMCs.(PDF)  Click here for additional data file
Genes (14): CCL2, CCL8, CXCL11, EPSTI1, IFIH1, IFIT1, IRF7, MX1, NOS2, OAS2, PLSCR1, SOCS1, SOCS2, SOCS3

Column: pgen.1005111.s008.pdf-0-Gene_Name
Caption: to RV in different cell types (86.5% overlap between PBMCs and bronchial epithelial cells [**S1 Table**)  Overlap between RV-responsive genes in bronchial epithelial cells (BECs) and in PBMCs.Among the genes that were targeted in both studies, 86.5% (32 out of 37) with ≥2-fold increase in response to RV infection in BECs also showed ≥2-fold increase in response to RV infection in PBMCs.(PDF)  Click here for additional data file
Genes (17): APOBEC3A, BST2, CXCL10, CXCL11, GBP1, IFI44, IFIH1, IFITM2, IFITM3, IRF7, ISG15, LAMP3, LAP3, MX2, OAS3, PLAAT2, STAT1
